Gene lists read by software from the paper's tables and supplementary files (Rummagene). Names were converted to human gene symbols, whatever the organism studied; row order is not kept.

Genes (347): GSTO1, AP2M1, HNRNPA1, TFRC, RPL18, CCT2, TES, SLC25A5, CTSD, HNRNPAB, SLC16A3, ALB, RPL10A, ACSL3, ALDOA, ALDH1A1, YES1, HNRNPM, HSP90AB1, H1-3, H4C1, C1QBP, RPLP0, CKAP4, PRDX1, CLTA, TUBB4B, RPLP2, RPS8, PLEC, VIM, RPS12, GFPT2, GNAS, RPS10, APEX1, ERP29, ACTR2, TPM3, RPL18A, XRCC6, AP2B1, RPS3A, RPL3, VCP, ENO1, EEF2, RPL4, RPS13, YWHAH, ATP5F1C, PPIA, MATR3, CGN, SMCHD1, RPS6, RPS7, TXN, RPL15, FGA, NPM1, CAMK2D, RPL13, EBP, ALYREF, RRBP1, FASN, LRPPRC, MYL6, TUBA1A, DYNLL1, HNRNPK, S100P, RPLP1, HNRNPU, NONO, EEF1A1, ETFB, MYO1D, PKP4, CLTC, ADRM1, DIXDC1, GNA12, LIMA1, RPL35A, CAPZA2, PPP1CA, PALM2AKAP2, ILF3, ATL3, HSPD1, CAPZB, RPL37A, NES, YWHAQ, CORO1C, TRAP1, CCT3, HSP90AA1, RPS4X, PRKDC, RPL11, EIF3B, IARS1, DBN1, RPL26, NT5E, MYO6, PHB1, LMO7, RTN4, LMAN1, HSPA1A, HSD17B4, ETFA, HNRNPH1, SFPQ, MYO18A, PRMT1, PPP2R2D, NAP1L1, CLIC1, PDIA6, PSMC6, TPM4, SPTAN1, RBM25, LIN28B, MGST1, EPB41L5, HSPA8, RACK1, HNRNPA3, DDX5, PFN1, CCT4, YBX1, ACSL4, HMGCS1, RPL39, RPL22, HSPA5, RPL27, HNRNPR, DDOST, GNB1, HNRNPA2B1, MARCKSL1, SLC25A3, VIL1, NAA16, IGF2BP1, KLHL12, SRSF1, RPS20, HNRNPF, NUCLEOLIN, ABLIM1, EEF1G, ATP2A2, ENO3, RPL30, RPL5, ATP5F1A, SNRPD3, HDAC1, ARID3A, HNRNPL, DHX9, SPECC1L, ANXA2, FLII, GAPDH, STON2, MYL12B, MPRIP, XPNPEP3, TLN1, RPL23, SIPA1L3, RBM14, RPS11, GLG1, RPL12, AHNAK, DLST, TUBB2A, STOML2, IDH2, RPL28, MYO1B, CFAP54, ATP5F1B, GANAB, YWHAE, PRPF19, GPI, ACTB, TUBA4B, TPM1, RPL6, ERH, H2BC21, AP1B1, TWF1, SNRPB, RPL21, JUP, CLN6, SET, H3-3A, MSMO1, CALML5, PC, RPS25, FGB, EWSR1, STT3A, HRNR, GAS2L3, EIF4A1, DDX21, TMPO, RPN1, ARPC1B, HSPA9, CTNNB1, P4HB, PKM, NME1, UBA1, EPRS1, CYB5R3, CANX, SNRPB2, GPC3, PABPC3, RPS26, KPNB1, ARF3, RPL27A, CALR, LMNB1, TUBB4A, TUBA1B, RPS14, SRP72, CPM, CCT6A, KHSRP, TMOD3, YWHAZ, LZTS3, PDIA3, LDHAL6B, TJP1, SNTB1, ALDOC, YWHAG, E2F6, DDX3X, PON2, AP1G1, ILF2, RPL24, HNRNPUL1, SPTBN1, H1-5, PGD, IGF2BP2, LMNA, TUFM, KHDRBS1, P4HA1, KANK1, TPI1, IDH1, TUBB, CNN2, LRRFIP2, DHX15, UQCRC1, FBL, SYNM, MAOB, CS, HNRNPC, ACTBL2, HNRNPD, CNTNAP4, CALM3, ACTG1, PSMC5, GRN, RPL7A, RPS9, RPS2, CTSB, PCBP1, AP2S1, DDX17, PLIN2, SEC61A1, MCM7, SERPINH1, TJP2, SEPTIN9, RBMX, GSN, RPL10, MYO3B, RAN, GSTP1, RPS16, ELAVL1, HSP90B1, TRIM28, EIF3G, HACD3, RPN2, RPSA, UBA52, PHGDH, CFL1, CAPZA1, ACTR3, MYH10, AHCY, PRDX4, RPS3, RPL8, MYO1C, TF, RPS15A, COG3, AP2A1, ACTA1, LDHA, ATP1A1, ICAM1, NDUFA13, MYH9, HDGF, AKR1C1, ACTN4, U2AF1
Column: ADVS-11-2400676-s003.xlsx-sense-基因名称

Genes (16): YWHAZ, MYL6, TXN, ACTB, RPL4, HRNR, GRN, DSP, H4C1, ALB, CALM3, SERBP1, DCD, ALDOA, EEF1A1, H2BC21
Column: ADVS-11-2400676-s003.xlsx-anti_sense-基因名称

Genes (672): STRBP, ZCWPW2, PALMD, SPAG9, SLC25A1, HMGN1, PHB2, GARS1, SAFB, DCPH1, CPNE9, CAVIN4, NELL2, ATP6V1E1, DCD, PTPRB, TGM3, PLCB2, TTLL11, PSMA1, EIF3A, TJP2, PYGL, MCM7, BCAP31, TRIL, BRDT, TF, RPL12, DECR1, EIF5A2, SND1, PARP14, ARG1, AHCY, NWD2, TMEM109, GAPDH, ATP5F1B, TRMT6, DNAJA1, RPH3AL, PRPF19, MYOM3, SMS, UBE2V1, CCT6A, UQCRH, CAPZB, TNRC6C, HLF, SSR3, TAF15, COX4I1, SPATA31A5, MYO6, CYP21A2, NKRF, IDE, ALDH7A1, PIK3C2G, CCDC112, AHSG, ENO1, TMED9, ACOX1, HNRNPM, NPM1, MRPL46, DDX1, CALM2, HMGN2, HSPA1A, UHRF1, TUBA1C, PCBP3, LIMA1, GFM1, MARCKS, ARHGAP5, CCT4, ASNS, OR10C1, SET, ECHS1, PTGR1, TBCB, DEK, ZNF672, TGOLN2, DARS1, PSIP1, GSTK1, RPL35A, TLN2, LDHA, BICD2, IGF2BP3, PTF1A, ANXA4, DHX15, FABP5, EIF4H, RPN1, LAMP1, DDX27, KTN1, AKR1A1, PHPT1, SPEN, RPS3A, CPSF2, CLTA, RCC2, TPM3, CKAP4, DBI, ACSS2, PGAM1, CTTN, TTLL6, LARS1, FH, ZDHHC5, RPSA, TPR, SRM, RPL11, EEF1G, RAI1, EIF3G, AFP, MORF4L1, ANP32B, PRXL2A, MAP4, HDGFL2, ESYT1, RUFY2, TPM4, HSP90AA1, SLC7A11, EIF4B, ANXA2, SPTBN2, ACTB, CDV3, S100A7A, CROCC, CAP1, SEPTIN7, SFPQ, RAB3C, SDCCAG8, FTL, CYCS, HNRNPU, CYB5R3, KIF27, MLEC, ALDH18A1, EEF1D, TSN, KIF3A, THRAP3, RANBP1, HEATR3, RAC2, IMMT, PSMC1, PTRH1, SHROOM3, COPB2, CHCHD3, RPL13, KHDRBS2, PCNP, COPA, CEP290, ANXA6, PPP5C, CNDP2, PRPF18, XRCC5, RDX, DPP4, GPR107, TMSB10, SPTAN1, ADD3, VIM, EDF1, SLC12A1, SRP14, TMX1, SRPK1, CKAP5, LGALS3, BAZ1B, EPB41L2, SRP68, RPL27A, UQCRC2, EIF3C, CDK12, MAP3K19, GDA, FGG, SNRPD3, KARS1, TACC1, TMEM41A, GRN, PFN1, U2SURP, UBXN4, PRRC2C, GRHPR, CBL, RPS21, KDELR1, VCP, LMAN1, LRPPRC, SNW1, ALDH3B1, ARMCX4, ANXA5, DENND2A, EPG5, UBE2Q2, CDC37, OPLAH, CREB3L2, CHMP1B, TLN1, MNS1, GOLIM4, AHNAK2, WEE1, EIF4G1, SSB, APMAP, COX7C, PSMC6, CSNK1G3, PFKM, HNRNPA2B1, RASAL3, CDKN2AIP, HSPA8, PRMT1, TRIM28, SRR, GIMAP4, COPS7B, MUC5AC, GGCT, MEIOB, UTY, H2BC14, ATP6V1C1, SYNJ1, MAP3K4, S100P, TFIP11, H1-4, MRPL37, PGD, ERP29, RPL28, IDH3A, RPL34, CLCA1, RTN4, PDXDC1, HADHA, HSPA9, CHRAC1, YWHAZ, UCHL5, ANKRD18A, RPS10, MTA1, LRRC66, CCL20, DYNC1H1, AXDND1, CALU, HSPD1, GAN, PRKDC, PSMD1, FAM111B, RFESD, TUFM, RRBP1, H1-2, RASGRF2, CAPN3, PNMA2, FAF2, PSMD12, NDUFA2, NME2, PIWIL2, ARPC5L, NUDC, WASF2, ACAA1, KIF7, PLBD2, DPP3, EEF2, NAPB, YWHAH, SDF2, EIF2AK2, SF3B1, H2AC6, DSP, APOE, CFL2, ZNF449, FASN, FEN1, PLOD3, RBM3, CRKL, YLPM1, USP33, NAP1L4, HRNR, ABCA2, CLTC, EPRS1, VDAC3, KIF1A, QPRT, XRCC6, GDI2, MAN2A1, CALD1, HECW1, PKN1, NANS, LMNA, H3-5, RPS20, H1-5, ZNF775, FSCN2, PALS1, ACIN1, PSMA7, TEX14, AKR1C1, ZFP69, SUB1, RBMX, TRAP1, ATL3, GNAS, HNRNPA0, RIMS1, SVOP, CIB2, HNRNPK, UBA1, SYNCRIP, RPL31, RARS1, AWAT1, RGN, SF3A1, SPTBN1, EXOSC10, HNMT, MYH10, SARS1, ARHGAP21, CAST, CCDC171, RPLP0, SH3BP1, LBR, ENAH, RPA1, YWHAQ, CCDC25, ALB, SNRPG, TCP1, LYST, DHCR7, ARHGDIA, PPP1CC, PTMS, GRPEL1, NUCLEOLIN, LTA4H, CCT7, MMP12, CAND1, GORASP1, RNH1, RPL36, ATP5MJ, YARS1, AIG1, ATP5F1A, CCDC170, ARCN1, VASP, REEP5, GPI, TTN, RBM25, TM9SF4, ACOT13, USP14, RPS6KA3, CTTNBP2, DYNLL1, KPNB1, EIF3K, DNAAF2, SLC25A5, PARP1, IGF2R, SEC13, CFAP46, MAP2K1, TBC1D4, MYL6, DCXR, SOD1, ZNF658, RPL27, RPS2, CBX3, ALDOA, ACTN4, EIF3L, PLIN2, EIF4EBP1, SCRN1, PACSIN2, HACL2, CABYR, BCAM, HNRNPD, SAP18, SEC31A, TAP2, RANBP2, SPATA3, SDF4, MSI2, TRANK1, LAMA5, DDX39B, P4HB, ANKRD30A, RPL23A, RCC1, CSGALNACT1, SRSF1, BZW2, QDPR, ATP2A2, UBASH3A, FANCE, C17orf75, LRRC59, DDX6, SDHA, TUSC1, MIX23, TADA2A, KIDINS220, IDH1, UBE2M, BKGD, CHMP1A, STMN1, CHRNA7, RAB7B, AMY1A, PCDHGB3, ADH5, SACK1C, SUCLG2, SARNP, FKBP3, FGA, ATIC, TMX2, YWHAB, DDX17, PSMA6, SEC22B, CNBP, SEH1L, GLG1, EML6, MAPKAPK2, PSPH, PSMD11, RPS13, TTR, SKOR1, UCHL1, ANK3, JADE2, ATP5IF1, FLG2, SRP54, SULT2A1, MDH1, U2AF2, PDHX, ATP6V1G1, CKB, OOSP3, MYH9, DUSP3, PTBP1, STT3B, ACADM, PLEC, PABPC1, IGF2BP1, PC, FLG, ASPM, H2AX, PPIG, LYZ, PEBP1, TTC9B, RBMS2, NIBAN1, SH2D3A, COG1, ASPH, RECQL, UBA2, ASS1, GNB4, RPS5, AARS1, C11orf58, GFPT2, CANX, EZR, RPL23, AP1B1, GLOD4, PWWP4, NF1, GSTP1, OSBP, DDB2, ACTR2, RPS23, PAICS, VBP1, RPS19, HSD17B4, TMEM106C, RPL18A, ABCC12, AIFM1, UPF1, CRYBG1, BAIAP2, DLST, CTSD, KCNB1, SNRPC, SNRPB2, TET1, MBNL2, TMEM263, RALY, RAB1B, CDK13, MYO9B, ATP5PB, MAGOHB, DLG5, SEPTIN9, SRP9, PRKCSH, RAB11A, YWHAE, NIPSNAP1, RDH13, RTRAF, TFG, VPS13B, USP24, PIR, TALDO1, PARK7, STIP1, GANAB, ZNF296, NPM3, RPL24, ITGB1, LMNB1, DDOST, HSPA4, HSP90AB1, ZC2HC1B, SRSF9, UBE2L3, LACTB2, SENP6, COPE, SF3B2, DIAPH1, PDIA4, NCBP2L, ALCAM, VDAC2, HSPA5, RPL30, IPO9, CFL1, SF3A2, EEF1E1, NHERF1, ARMC6, MDH2, SDCBP, MCF2L2, MCEE, CEP112, SHFL, MMUT, CASKIN2, DCTN2, RPS16, ACSL4, KIF26B, VAPB, CENPE, PDCD6IP, LIN28B, ATP6V0C, PHB1, RRM2B, HNRNPL, KIF26A, PKM, SNX9, DNAH10, HMGN3, ITGA5, MTTP, VARS1, CLN6, NPAS2, EIF4A1, WT1, HSPB1, TCEAL9, CORO1B, DNAJB11
Column: ADVS-11-2400676-s004.xlsx-IgG-GeneName

Genes (396): ARG1, THRAP3, PGD, ALDOA, RPL4, NUP50, RPL17-C18orf32, KHDRBS1, AK4, RPS5, ADGB, RUFY2, MIF, UBE2M, RPL5, ATP1A1, APOB, TCP1, RPLP0, SAP30, VDAC1, IPO5, FAM81A, RPL35A, NT5E, PDCD6IP, RPL21, RANBP3, CASP14, CHRAC1, VCP, HNRNPD, TEX13C, TRIM34, ASPM, S100P, RPN1, H1-4, MYH10, BAZ2A, LASP1, ANXA4, HSPA5, IDH1, KIF1A, STPG1, VDAC2, MGAT4D, SLC25A5, TFAP2D, KCNN2, RPL18, PC, NDUFB9, GAPDH, ICAM1, BCAP31, YWHAG, NME2, PSMD11, CAP1, TMEM106C, PHF20L1, QDPR, AP4S1, RNH1, HNRNPA0, GFPT1, RPH3AL, COL13A1, WDR11, CAMK2D, CKAP4, TNS2, DYNC1H1, COX7A2L, ZEB2, PHACTR3, GSS, MDH2, BRDT, ETFA, SLC4A11, TJP3, NHERF2, TAF15, GABRA2, RPL27A, COPE, H2BC13, AP1G1, ADCY10, XIRP2, RCOR3, ATP6V1A, SF3A2, RBM3, CALD1, RPS10, CKAP5, HOMER3, CABYR, CALU, SAFB, STAU2, SSR3, ARMCX3, GNAS, GARS1, GFAP, HSP90AA1, DDX6, MYH13, DSP, DLG5, KIF7, TRIM28, H2AX, DHCR7, CANX, TLN1, CAPZA1, GANAB, CLTC, H1-10, PSMD12, RAD18, CFL2, WDR1, TRANK1, RAP1B, CAVIN4, PCBP1, SRP14, AP2B1, AGPAT3, NHERF4, PLCB1, TMEM43, ATP5MC2, HNRNPC, HMGN1, SIPA1L2, PRMT1, EIF3G, CEP290, PSME2, FDPS, RPL11, PHGDH, TM9SF2, CTDSP1, H1-5, SCAF11, CALR, FGGY, RPL28, RPL37A, CSNK1G1, DDX49, RRBP1, PKM, ANK3, ATXN2, SH3RF2, XRCC5, BEX2, HNRNPK, TGM3, RPL18A, DSC3, HNRNPAB, KCTD5, IMPDH2, SPTBN1, RPS16, SOD1, MNS1, DNAH7, UTY, SRP72, RSL1D1, TMSB10, GLI1, ADAMTS5, HNRNPA1, ETFB, VBP1, KPNB1, C1QTNF5, DICER1, HBG1, AARS1, TOPBP1, TPM4, PSME1, EEF1A1, PPP1R12B, CARHSP1, JAKMIP3, SULT6B1, UBC, MAGEB16, ALCAM, FLG2, EEF2, HNRNPA3, GNPTG, PDIA4, TUFM, HSPA8, VIM, YARS1, SPTAN1, GSTP1, SLMAP, PHB1, SEPTIN9, ATP5F1A, DCD, H2AC6, PIWIL2, TOMM70, FERMT2, CKB, E4F1, RPL35, FHDC1, ROGDI, PHB2, DEK, CCT4, PRKCSH, DEFB115, RPS13, VIL1, PSMD3, TPI1, ACSL3, TBCB, NASP, SNRPE, ENAH, XRCC6, GOLGA1, EEF1D, FCHSD2, ENO1, HNRNPDL, PDXDC1, MLEC, ADK, YWHAH, EPB41, HMGN2, CALM2, DYRK4, UBA1, TIA1, PSMB6, NAP1L4, SHROOM3, WDR49, S100A7, GAR1, PRDX1, TRIML1, RPL13, PHPT1, STX18, PGAM1, SMC6, CBX3, HNRNPM, MYH9, TMEM263, APMAP, THOP1, SEC22B, MAP3K4, NSD2, STIP1, LCE1B, FLG, RAB10, PHLDB2, ANXA7, LRPPRC, ANXA5, MARS1, DBI, PEBP1, PSMD1, CIRBP, HRNR, CSTA, TRMT61B, SYNCRIP, SLC12A1, FKBP3, TPM3, PSMA3, ENTPD4, PTBP1, MPHOSPH9, PRKDC, SELL, S100A8, HSPD1, PGK1, RAB1B, H2AC7, RPS19, CFAP54, ACTG1, FYCO1, GNAQ, YWHAZ, DAZAP1, TMCC2, C1QL2, LONP1, AP5Z1, BTN1A1, HSP90B1, CARD18, TAPT1, SPEF2, SERPINA1, RPS6KA2, HNRNPU, GRPEL1, MTTP, PIR, TTC29, RPA1, TTN, GLA, ARPC5L, SKOR1, GLS, RAC1, ACTN4, RPL24, PTGES2, UACA, GOLGA6L2, RTN4, BRD10, PSMA7, MRPL37, MAP1B, HEXA, VDAC3, ANXA2, U2AF2, NUCLEOLIN, SFPQ, SDF4, HLA-DQB1, ALDH1A1, PARK7, PPA1, ERP29, SRM, RPN2, BLMH, MARCKS, HYOU1, SRP9, HADHA, TMEM109, EWSR1, S100A9, DCP1B, EIF3C, ERO1A, KDELR1, PSAT1, H1-2, PFN2, TEP1, SNAP25, PSMA6, CDCA5, RCC2, EEF1G, PFKM, PDIA3, HSD17B11, ZMYND8, MYL6, BPNT1, DOCK2, CLTA, EIF4B
Column: ADVS-11-2400676-s004.xlsx-IP-GeneName

Paper: PMC11151013
